Paper: PMC8819592
Gene lists read by software from the paper's tables and supplementary files (Rummagene). Names were converted to human gene symbols, whatever the organism studied; row order is not kept.

Column: Table5.docx-0-Name; Table4.docx-0-Gene_name
Caption: Click here for additional data file
Genes (589): ABCB1 ACP5 ACTA2 ACTC1 ACVR1 ADA ADAM17 ADAMTS13 ADAMTSL1 ADCYAP1 ADIPOQ ADM ADRB1 ADRB2 AGER AGT AHCY AKT1 AKT2 ALB ALDH1A2 ALPP ANGPT1 ANGPT2 APC APEX1 APOA1 APOB APOH AQP4 ARHGEF2 ATF6 ATM ATP1A1 ATP1A2 ATP1B1 ATP1B2 ATP1B4 AUTS2 B2M BAK1 BAX BCL2 BCL2L1 BGLAP BIRC3 BLK BMP4 BMP6 BMPR1A BMPR2 BPI BSND BTNL2 C1QA C4A CA2 CACNA1A CACNA1D CACNA1S CACNB4 CALCA CALCR CALR CASP8 CASQ2 CASR CAT CCL17 CCL2 CCL20 CCL5 CCND1 CCR1 CCR3 CCR4 CCR5 CD163 CD274 CD28 CD36 CD40 CD40LG CD44 CD46 CD5 CD55 CD59 CD69 CD79A CD80 CD86 CDC42 CDKN1B CDKN2A CEACAM5 CEL CEP57 CETP CGA CHCHD10 CHGA CIITA CLCNKA CLCNKB CLTC COG2 COL11A2 COL1A1 COL3A1 COL5A1 CP CRLF1 CRP CS CSF1 CSF2 CSF3 CSNK2B CST3 CTLA4 CTNNB1 CTSD CXCL1 CXCL10 CXCL11 CXCL12 CXCL8 CXCL9 CXCR2 CXCR3 CXCR4 CXCR5 CYB5R3 CYFIP2 CYP1A1 CYP21A2 CYP27B1 CYP2D6 CYP7A1 DCC DDC DEFB4A DFFA DIO2 DIO3 DLL4 DNMT1 DNMT3A DNMT3B DPP4 DYNC2H1 EDN1 EDNRA EGF EGFR ELANE ENG EPAS1 EPO ERBB2 ERBB3 ERBB4 ESR1 ESR2 ETS1 EZR F13A1 F2 F3 F5 F9 FAS FASLG FCGR2A FCGR2B FCGR3B FGA FGF1 FGF2 FGF23 FGFR3 FGFR4 FLNB FLT1 FLT3 FN1 FOS FOXD3 FOXP3 FSHR FXYD2 G6PD GAD1 GAD2 GAL GAST GATA3 GC GCH1 GFRA1 GGT1 GH1 GHRL GJA1 GLI3 GLS GNA11 GNAO1 GNAQ GNAS GNRH1 GPT GPX1 GSR GSTM1 GSTP1 GZMB HDAC1 HDAC2 HEXA HEXB HGF HIF1A HLA-A HLA-B HLA-C HLA-DMA HLA-DPA1 HLA-DPB1 HLA-DQA1 HLA-DQA2 HLA-DQB1 HLA-DRA HLA-DRB1 HLA-DRB5 HLA-G HMGA2 HMGB1 HP HPRT1 HRH2 HSD11B1 HSD11B2 HSP90AA1 HSPA1A HSPA1L HSPA4 HSPA5 HSPA8 HSPG2 ICAM1 ICOS IDO1 IFIH1 IFNA2 IFNB1 IFNG IFNGR1 IGF1 IGF1R IGF2 IGFBP1 IGFBP3 IL10 IL11 IL12A IL12B IL13 IL15 IL17A IL17F IL17RA IL18 IL18R1 IL18RAP IL1A IL1B IL1R1 IL1RN IL2 IL21 IL22 IL23A IL23R IL2RA IL2RB IL3 IL33 IL37 IL4 IL4R IL5 IL6 IL6R IL6ST IL7 IL9 INS INSL3 IQCB1 IRAK1 IRF1 IRF5 IRF8 ITGA4 ITGA6 ITGAL ITGAM ITGB1 ITGB2 ITGB3 ITGB4 ITPR3 JAK2 JUN KALRN KCNA1 KCNA2 KCNA4 KCNAB2 KCNB1 KCNC1 KCNC3 KCND3 KCNJ1 KCNJ10 KCNJ16 KCNJ2 KCNQ2 KCNQ3 KCNV2 KDM6A KIR3DL1 KIT KITLG KLHL3 KLRK1 KRT19 KRT5 L1CAM LAMB1 LDLR LEP LGALS3 LHCGR LHX3 LHX4 LIPC LMOD1 LPA LPL LRP2 LTA LTF LYZ MAGI2 MAP3K7 MAPK1 MAPK14 MAPK3 MAPT MBL2 MC2R MECP2 MET MICA MICB MIF MKI67 MLN MME MMP3 MMP7 MMP8 MMP9 MPO MRAS MTHFR MTR MTRR MUC1 MX1 MYC MYH11 MYLK NAMPT NCAM1 NEB NEU1 NF1 NFKB1 NFKB2 NFKBIA NGF NKX2-1 NKX2-5 NLRP1 NOD2 NOS2 NOS3 NOTCH1 NOTCH2 NOTCH4 NPPA NPPB NR1H2 NR3C1 OBSCN OGG1 PARP1 PAX8 PCNT PDCD1 PDGFA PDGFB PDGFRA PECAM1 PGF PGR PIK3CG PIK3R1 PLA2G7 PLAT PLAUR PLCG2 PLG PNP POMC POU1F1 POU5F1 PPARA PPARG PPBP PRDX1 PRICKLE1 PRKAR1A PRKCB PRKD1 PRKG1 PRL PROP1 PRTN3 PSAP PSEN2 PSMB8 PSMB9 PTEN PTGS2 PTH PTHLH PTPN12 PTPN2 PTPN22 PTPN3 PTPRC PTS PTX3 PVALB RAC1 RAC2 RAF1 RARA RARB RASGRP1 REN RET RETN RHOH RNASET2 RNF213 RORC RUNX1 RUNX2 RXRA RYR2 S100A9 S100B SCN1A SCN1B SCN4A SCN5A SDC1 SDHA SDHB SELE SELL SELP SERPINC1 SERPINE1 SERPINF2 SH2B3 SHOC2 SIRT1 SKI SLC12A1 SLC12A3 SLC2A1 SLIT2 SLPI SMAD4 SMARCB1 SNCA SOCS3 SOD1 SOD2 SOD3 SOST SOX9 SPINT2 SPP1 SPTAN1 SRC SST STAT3 STAT4 STAT6 STK39 SYP TAB2 TAP1 TAP2 TBX19 TBX21 TEK TF TG TGFA TGFB1 TGFBR1 THBD THRA THRB TIMP1 TIMP2 TLR1 TLR3 TLR4 TLR5 TLR6 TLR7 TLR8 TLR9 TMPRSS6 TNF TNFAIP3 TNFRSF11A TNFRSF11B TNFRSF13C TNFRSF1A TNFRSF1B TNFRSF25 TNFRSF4 TNFSF10 TNFSF11 TNFSF12 TNFSF13B TNFSF4 TNNI3 TNNT2 TOP2A TP53 TP63 TPO TRAF6 TRH TRHR TRIM31 TSHB TSHR TTR TXN TYK2 TYR USP8 VCAM1 VDR VEGFA VEGFC VIM VWF WFS1 WNK1 WNK4 WNT5A XDH XRCC1 YAP1 ZNF423

Column: Table6.docx-0-Name
Caption: Click here for additional data file
Genes (77): ADAM17 AHCY AKT1 AKT2 ALB BCL2L1 CA2 CCL5 CTSD DPP4 EGFR ELANE ERBB4 ESR1 ESR2 F2 FGF1 GC GSR GSTM1 GSTP1 HEXB HPRT1 HSD11B1 HSP90AA1 HSPA8 IGF1 IGF1R IL2 ITGAL JAK2 KIT LGALS3 LPA LTF LYZ MAPK1 MAPK14 MET MIF MME MMP3 MMP7 MMP8 MMP9 NOS2 NOS3 NR1H2 NR3C1 PARP1 PGF PGR PIK3CG PIK3R1 PLAT PLG PNP PPARA PPARG PSAP RAC2 RAF1 RARA RARB REN RXRA S100A9 SELE SELP SOD2 SRC TEK TGFBR1 THRA THRB TTR VDR
